Paper: PMC9065064
Gene lists read by software from the paper's tables and supplementary files (Rummagene). Names were converted to human gene symbols, whatever the organism studied; row order is not kept.

Column: RA-009-C9RA02816A.nxml--Gene_symbol
Caption: targets using the miRDB database and listed the top 10 putative mRNAs for miR-377-3p (**Table 2**)  Top 10 targets of miR-377-3pSTOX2ARMC8NLGN1PUM2ETS1CFTRFBXO32JAG1SETBP1DCAF12
Genes (10): DCAF12 ARMC8 JAG1 PUM2 STOX2 NLGN1 CFTR ETS1 SETBP1 FBXO32
